Paper: PMC12188705 (part 2 of 2)
Source: Rummagene, which extracts columns of genes from supplementary tables. Genes are given as human symbols even where the study used another organism, and not in the table's order.

Column: msphere.00110-25-s0007.pdf-77-ZNF500
Genes (58): AHNAK2 ANKRD34A ANKRD39 APOBEC3F APOOL CDK9 CENPV DCTN1 DCTPP1 DEF8 DNAJC5 EVL FADD FBXL12 FZD7 GLMP GPANK1 GSTM4 HAUS5 HMOX2 JAG2 KCNJ12 LEMD2 LHPP MED15 MYCL NENF OGFOD2 OPA3 ORAI3 OTUB1 PES1 PHF1 PIK3CD PLD6 PLEKHA4 POM121 PTPN18 RAB31 RETREG2 RGL2 RMND5B SERPING1 SIPA1L3 SKIC2 SLC35A2 SLC48A1 ST3GAL4 TBC1D24 TMEM92 TP53I3 TWIST2 UBXN11 UCK1 UCKL1 XTBD1 ZNF395 ZNF696

Column: msphere.00110-25-s0007.pdf-78-WDR62
Genes (64): ABHD15 ABL1 ACOT8 ARHGEF40 ATF6B BMP1 C6orf47 CAMTA2 CCDC159 CCNQ CTDNEP1 CXXC1 DALRD3 DENND2B DHX34 DOLPP1 EEFSEC EIF4G1 ERCC1 FA2H FBXL14 FLOT1 GIPR GLRX5 H2BC15 HGS HHIP HLA-C HOXC5 HSPB8 IMP3 INPPL1 LYPD1 MAMDC4 MED25 MUL1 NAA10 OTUD5 PDXK PIERCE1 PIM2 POP7 PREB QSOX1 SLC61A1 SLITRK5 SNN SUPT5H SURF4 SYMPK SYNC SYPL2 TEN1 TKFC TLCD4 TMEM120B TSPAN15 UBA1 USP20 VPS37C WHRN ZNF324 ZNF746 ZSWIM4

Column: msphere.00110-25-s0007.pdf-79-ZNF821
Genes (62): ACBD7 AGPAT3 AJUBA ARF1 ATP6V0B BORCS8 C14orf132 CABLES2 CAD CD99L2 CDKN2D CLSTN3 COL16A1 CUEDC1 ERBB3 ETV4 FAM53C FKRP GALNT2 GLTP H2BC21 HNRNPUL1 IER5 IFFO1 IP6K1 JAK3 LAMTOR1 LRRC75A MAPKAPK2 MARCKS MCAM MINK1 MLLT6 MORN1 MSX1 NCK2 PCBP3 PCDHB16 PCDHB8 PMEL PPP2R3B PRPF31 PYCR2 RAB6B RHOC SCD5 SELPLG SIK1 SLC22A23 SPHK1 SV2A TAF1C TRPC6 TTC9 TYK2 UNKL VAMP2 ZCCHC24 ZCCHC3 ZIC2 ZMYM3 ZNF576

Column: msphere.00110-25-s0007.pdf-80-MTCH1
Genes (63): AAAS AARS2 ACTMAP ADPRS AHRR AKR7A2 ATG101 ATP6V0D1 BCL2L1 CBR1 CLCN2 CLU COLGALT1 CPNE2 CREG2 CSRP1 CYFIP2 CYTH3 DEDD2 DNASE1L1 EEF2KMT ESPL1 ETHE1 FBXO17 GLI2 INPP5E KTI12 MED22 MIF4GD MRM1 NT5M PCBP1 PCDHGB1 PDE1A PFKP PHF19 POM121C PPOX PPP1R26 RNF123 ROM1 RUNX3 SCAMP2 SH3BP5L SIGMAR1 SLC38A12 SLC66A1 SLC6A9 SLC8B1 SNAP47 SPR SPSB4 SPTB STON2 STX1B TBC1D28 TMEM120A TREX1 TRIM62 TRIOBP TRIP10 ZBTB17 ZNRF3

Column: msphere.00110-25-s0007.pdf-81-ZBTB11-AS1
Genes (59): ABHD16A ACTN1 AP2A2 ATP6AP1 ATXN2L CANT1 CAPG CERK CFL1 DPM2 DTX4 ENTPD6 FBLIM1 GMPPB GNAO1 GPI GSG1 GTF2F1 GUCD1 IDUA IRF7 JMJD7 KIF22 KPTN LMAN2 LMF1 MAPKAPK3 MCM2 MID1IP1 MOB2 MRPL49 NAPA NDUFAF3 NIPSNAP1 PCDHGA12 PHF13 PHF2 PHPT1 PITPNM2 PKIG POLL POMGNT2 PRCC SART1 SF3B4 SIDT2 SKIDA1 SLC25A29 SLC37A4 SMARCA4 STOML1 TCIRG1 TMEM121B TMEM132A TPST2 TROAP TSPAN2 UBAC1 ZMYND19

Column: msphere.00110-25-s0007.pdf-82-RPL18
Genes (63): ABCB6 ABHD11 ABTB1 ADGRE5 AIP ALG3 ASL ASPHD2 B9D1 BIRC5 BLVRB BTBD6 CCM2 CDK16 CDK18 COQ4 CYP27A1 CYSRT1 ECH1 ELAPOR1 FASTKD4 FEM1A FZD1 H2BC10 H3C12 IER2 INCENP IRGQ KMT2D LIX1L MARCHF9 MGAT5B MIDEAS MYH9 NUP62 PAQR7 PATZ1 PCDHB9 PCDHGA9 PLCXD1 PLEKHF1 PLEKHO1 PMVK PRMT6 PRR14 PXMP4 PYGO2 SF3A1 SLC25A25 SMARCB1 SPACA9 SPPL2B SPSB1 THAP3 TIMM13 TIMP2 TMEM86A TOM1L2 TRIM41 UBE2J2 UBL7 ZBED1 ZNF593

Column: msphere.00110-25-s0007.pdf-83-CYB561A3
Genes (66): A1BG AK1 APEH ARPC1B B3GALT4 B3GNT3 BABAM1 BMP8B CCAR2 CD70 CDK5 CENPM CES2 CLSTN1 CMIP CMTM3 COMMD5 CST3 DOLK DPP3 EFR3B ETFB FAM117A FAM219A FITM2 FOXM1 GNAI2 GTSE1 H4C2 HOXC4 INTS15 KIAA0513 KLHL21 LAMP1 LIAT1 LIN37 LRP1 LRRC47 LRRC8A MCM5 NFKBIL1 PINK1 PLEKHB1 POLDIP2 PPP1R18 PRAF2 PXMP2 RAB34 RAB40B RAB5C RANBP3 RARRES2 RELL2 RING1 RTKN SH3PXD2B STK40 SZRD1 TAPBP TIMM44 TLE3 TMEM38A TRNP1 UQCRC1 USP22 ZNF324B

Column: msphere.00110-25-s0007.pdf-84-LAMB2
Genes (64): ABHD14B ACO2 ADRB1 ALKBH5 AP5B1 ARHGEF37 ASAP3 AXIN1 BAG3 CCDC71 CTF1 CYB561D2 EBI3 EEF1D FKBP4 FSCN2 GCDH GIGYF1 GMEB2 GNPTG H2BC13 H2BC17 H2BC6 H3C2 HAGH HNRNPA0 HNRNPL HOXC6 HOXC9 IGFBP7 KCNAB2 KCTD5 KLF13 KLHL17 LRRC20 MED24 MEST MSX2 NUTM2D PIM1 PPME1 PXDC1 RAB11FIP3 RAPGEF1 RIPK4 RPH3AL RPL18A SEMA4C SLC26A11 SLIT3 SMPD4 SNRNP70 STIM1 TAF6L TBC1D13 TFE3 TMEM222 TRIM11 TRPT1 TSKU WDR24 ZNF526 ZNF653 ZNF672

Column: msphere.00110-25-s0007.pdf-85-TSEN54
Genes (61): ADCY9 ANKRD54 AP1M1 AP1S1 AP3D1 ARHGEF19 BRD3OS BRD4 C1QTNF1 CCDC134 CCHCR1 CCNO CEL CRTC1 DNM2 ECE1 ESYT1 FLII G6PC3 GRAMD4 H2AC11 H2AC25 HDHD5 HECTD3 HMGA1 IFFO2 IKBKG IL11RA KIF7 KIFC3 LDLRAP1 MANEAL MEPCE MEX3A MRPL54 MRPL55 NEIL2 OAZ1 OGDH POMGNT1 PSCA RAB11FIP1 RUSC2 SCAMP3 SH2B1 SLC39A4 STK11IP STX10 TADA3 TAOK2 TEAD4 TEX264 TNFRSF1A TSNARE1 TUBGCP2 UBE2O UHRF1 VAV2 VDR YJU2 ZBTB12

Column: msphere.00110-25-s0007.pdf-86-PRKD2
Genes (67): ABCB8 ACTR1B ANO8 AP2S1 ARAF ARAP1 BRICD5 CARHSP1 CENPX CHID1 CHPF2 CNOT3 CYBC1 DNAAF5 DNM1 EIF3G FANCE FGFRL1 FRAT1 FXR2 GAK GET3 GPSM3 GSN H2AC21 H3C6 HDGF HOXC8 IDH2 IGDCC4 IL32 KANK2 KCNB1 LIN7B MED26 MED29 MLXIP MRPS26 MYG1 MYT1L NDST1 NDUFA11 PCDHB2 PEDS1 PPP2R5D PRELID1 PROSER3 QTRT1 RALGDS RELA RNF215 RPL13 SGSM3 SLC16A14 SLC35A4 SPIRE2 ST6GALNAC6 SURF2 TCTA TIMM50 TMED1 TMEM200B TMEM94 TNFRSF1B VANGL2 VPS9D1 XRCC1

Column: msphere.00110-25-s0007.pdf-87-CAMK1
Genes (66): ACTG1 AMDHD2 AP5Z1 APH1A ARHGEF10L ARID5A ASB13 AXL BBC3 BRD3 CAPNS1 CCDC97 CDKN2A DAZAP1 DEXI DHX30 DRAP1 EDC4 ELOF1 FBXO46 FHDC1 GATD3 H2AC20 HIP1R KCTD15 LDB1 LRP10 MAD1L1 MAD2L2 MAGEA2 MAGEA2B MCRS1 MTHFR MUS81 MYORG MYRF NABP2 NAGLU NT5DC2 PARP10 PFAS PLEKHG2 POLM PSRC1 QPCTL RAB42 ROBO3 SH3TC1 SLC25A23 SLC45A3 SLC67A1 SOX13 TBC1D9B TBCB TCOF1 TEF THOC6 TMEM9 TRIM65 TRIR ULK3 USP11 USP19 ZFPM1 ZIC1 ZNF74

Column: msphere.00110-25-s0007.pdf-88-CHST3
Genes (65): ACAP3 ADAMTSL5 AGPAT1 AMPD2 ANKRD52 ARFGAP1 ARHGAP1 ARHGEF4 ARMC6 BCL7C BRSK1 C1orf56 C8orf58 CHST12 CLMB CNPPD1 DHRS13 DNAAF19 DNAJC30 DOT1L EFNA4 EMC6 FAM50B GADD45GIP1 GLI4 HDHD3 HIC2 HMOX1 HRAS IQCE IRF2BPL ITM2C KAZALD1 LDOC1 LRRC14 LZTR1 MON1A NAA60 NEURL4 NSUN5 NUDT19 P4HTM PDK2 PPP4C PPT2 PRMT2IP PTPRS RPAP1 RPS2 SEMA3F SLC35B2 SMIM29 SNX17 SRRT STARD3 SUFU TBX2 TMEM175 TSC2 UBTF VPS4A WDTC1 ZBTB47 ZGPAT ZNF618

Column: msphere.00110-25-s0007.pdf-89-RANGAP1
Genes (66): ADAMTS4 ALYREF ARHGAP39 ARMC7 ATP13A1 BCKDHA CBX7 CDC42EP2 CDK5R1 CEBPB CIZ1 COMT DDA1 EFHD2 EIF5A EPN2 FGD1 GATAD2A GET4 GPX1 GTF3C5 H4C4 HDAC10 HYAL3 IFRD2 IQSEC1 IRF3 JADE2 KIF18B LGALS3BP MAP3K10 MARK2 MARVELD1 MIGA2 MNT MRPL23 MVD ORAI1 P2RX6 PMM1 POLD4 POLR3H PRRT2 PTPRF PUF60 RAB15 RFXANK RHBDD2 RILP RNFT2 RUSC1 SEMA3B SLC12A4 SLC16A13 SLC1A5 TKT TMEM109 TRAF4 TUFM TUT1 TWIST1 UNC45A VPS28 WNT9A ZBTB22 ZER1

Column: msphere.00110-25-s0007.pdf-90-PBXIP1
Genes (65): ADAMTS2 AGFG2 AKNA ARRB1 ATP8B3 C3orf18 CACNB3 CCDC88C CISD3 COL4A2 CPSF1 CTIF DNAJC4 DNAL4 ENKD1 EPB41L1 EXOSC5 FRMD8 FUT1 G6PD GATD1 GTPBP3 H3C3 IGFL2 JPH2 KIAA2013 LAMA5 LRRC41 MAPK7 MCOLN1 MEX3B MGAT1 MPDU1 MRC2 MYBBP1A MYO7B PANX2 PCDHGC3 PDLIM4 PHLDB1 PLEKHG3 PLXND1 PPP1R3G PSMD3 PXN PYGB RIC8A RPS6KA1 RPUSD3 SDHAF1 SLC39A1 SLC9A1 SNX21 STK25 TMT1B TOB2 TP53 TRAF2 XRCC3 ZDHHC18 ZFTRAF1 ZNF707 ZNF764 ZNF784 ZNRD2

Column: msphere.00110-25-s0007.pdf-91-PNKP
Genes (64): ACTB AGAP2 ANK1 APBA3 ARHGEF18 B3GAT3 BCL9 CLN6 CMBL CSRNP1 DAG1 DOK4 DUS3L F8A2 FBXW9 FOXO4 H2AC15 H2BC14 HOGA1 INO80E ITGA7 LAGE3 LOC102724023 LSM4 MAGEA6 MAP2K7 MAP4K2 MARCHF4 MIB2 MOGS MPV17L2 MRPS34 NELFA P3H3 PC PCDHB5 PEX6 PLEKHS1 POLD2 PPP2R1A RAB35 RCC1L RIN3 RNF166 RNF40 RUSF1 SLC25A6 SLC35E4 SLC35F6 SOX6 SPEG TCF7 TM7SF2 TMEM8B TNFRSF12A TNFSF9 TNS2 TRPM2 UCP2 UPF1 URM1 YDJC ZDHHC24 ZNF687

Column: msphere.00110-25-s0007.pdf-92-PCYT2
Genes (69): ABHD14A ACBD4 AMIGO3 ARHGEF17 ARRDC1 BAX BRI3 C1orf122 CAPN10 CARD19 CDKN1A CDKN2C CPZ DGAT1 DOK1 EPOR ERCC2 FHIP2B FOXK1 GPR157 GTPBP6 H2AC12 H3C4 HDAC7 IL17RC IL27RA IMPA2 INTS11 IP6K3 KCNN4 KDM6B KLF15 KLHDC3 LPAR5 LTBR MAPK12 MLF2 MMP17 MTA1 NAGPA NFATC4 NME4 NR2F6 PDXP PUSL1 RAB11FIP5 RBM10 RPL8 S1PR2 SCARB1 SETD1A SIRT2 SLC4A11 SLX9 SPATA20 TBC1D17 TEAD2 TIMM29 TOLLIP TOM1 TRIM46 UBL4A VAT1 ZBTB4 ZC3H4 ZFTA ZMAT5 ZNF316 ZNF408

Column: msphere.00110-25-s0007.pdf-93-TICAM1
Genes (68): ADORA2A ARTN ATXN7L3 B4GALT7 BCAS4 CDC20 CHST14 CHTF8 CNN1 COL15A1 CORO2A CPT1A CTDP1 CYC1 DCAF15 DCXR DOCK6 DTYMK DVL2 E2F1 FBXL6 GPX4 H2AC18 H2AC19 HS1BP3 INTS5 KLHL25 KMT2B LIMD2 LOXL1 MAPK3 MOB3A MVK MYO1C NKIRAS2 NOG OGFOD3 PEMT PIK3C2B PLEKHJ1 POR PYCR1 R3HCC1 RASA4 RASA4B RFX2 ROR2 RTL8C SACK1G SELENBP1 SHISA5 SIRT6 SNRPB SNX8 SPSB2 TACC3 TAF6 TBC1D16 TECR TFAP4 TMC6 TMEM86B TNK2 TXNRD2 USF2 YIF1A ZNF444 ZNF787

Column: msphere.00110-25-s0007.pdf-94-AMOTL2
Genes (65): ABCB9 ABHD8 ADCK2 ALDOA ANKRD9 BCAT2 BCKDK C6orf132 CBX2 CCDC85A CD81 CDC25B CDK2AP2 CIAO3 DNAJB2 DNPH1 DUSP7 EEF2 EFEMP2 ESS2 EXD3 FARSA GAS1 GDPGP1 HDAC5 HLX HYAL2 KDELR1 KEAP1 KIF1C LBX2 MAN2B1 MRTFA MSRB1 NDOR1 NF2 NFKBIB NIBAN2 NRGN NUDT18 PDE4A PDGFB RHBDD3 SCARA3 SCYL1 SELENOO SERPINH1 SKI SLC38A10 SLC44A2 SRC STXBP2 TAGLN2 TBC1D10A TFAP2A TRAF7 TRIM8 TRPV2 VPS18 XAB2 ZC3H18 ZNF282 ZNF511 ZNF646 ZNF777

Column: msphere.00110-25-s0007.pdf-95-ACOT7
Genes (69): ACTN4 ANAPC2 BCL2L12 CCDC102A CCDC9 CLIP2 CNOT12 CSNK1G2 DMWD DPP9 DUS1L EPN1 FAM110A FAM90A1 FOXRED2 FPGS GPRIN1 GSK3A H1-2 H3C11 INF2 IPO4 LLGL2 LONP1 MAGEE1 MAP1A MAP2K3 MAST3 MGAT4B MXD3 MYADM NHERF1 NOL4L NRSN2 NSMF NT5C OCEL1 OXLD1 PER1 PHLDA2 PHRF1 PIEZO1 PRELP PRICKLE3 PRKCSH PTDSS2 PTPN23 RAB20 RABEP2 RNF26 RNF44 SDC1 SDF4 SLC25A42 SLC39A13 SLC39A3 SLC68A1 SMPD1 TCEA2 TECPR1 TESK1 THAP4 TRAPPC5 TYRO3 U2AF2 WNT10B XYLT2 ZNF319 ZNF579

Column: msphere.00110-25-s0007.pdf-96-C19orf25
Genes (67): ABCA2 AGAP3 AMH ANKRD13B ARL6IP4 ATG9A BAP1 C8orf82 CADM4 CARM1 CAVIN3 CCDC124 CCNF CD276 CDC42EP4 CERCAM COQ8B DTX2 E2F2 EME2 ENG EPS8L1 ERBB2 EXOSC4 FAAP20 FCGRT FHL3 GMIP GNB1L H1-3 H3C10 IGFBP4 INAFM1 KRABD3 MAFK MBD6 MEGF8 MEIS3 MEN1 MRI1 MTCL2 MTFP1 MVP MZT2B NLRX1 PCNX3 PELP1 PREX1 PTGES RARA RPS6KB2 RRP7A RRP9 SETD1B SLC25A11 SMTN SREBF1 SRF STRN4 TAGLN TARBP2 TRABD TRAPPC6A TRPM4 TSPAN4 UAP1L1 UQCC3

Column: msphere.00110-25-s0007.pdf-97-FSD1
Genes (70): AIF1L ALDH4A1 ARHGAP23 ATAD3B BCL3 BSG C1QTNF2 CCND3 CEP131 CHERP CHLSN COASY CRYAB CTBP1 DBN1 DLGAP4 ECI1 EFNB1 EHMT2 EPHX1 FHOD1 GCAT GPR17 GUK1 HOXA3 ITPK1 KCTD11 KDM4B KIAA0930 LASP1 MRPL28 MYBL2 NATD1 PACS2 PDGFRB PDLIM7 PDZD7 PELI3 PEX16 PLXNA1 PPM1F PPP1R14B PRADC1 PTBP1 PTK7 RAB11B RAB1B RNF187 SEMA6C SH3GLB2 SHISA4 SHROOM1 SPC24 SSH3 STARD10 SYNGR2 TBC1D10B TIGD3 TIMM17B TMEM25 TMEM259 TNXB ULK1 WRAP53 ZBTB46 ZBTB7A ZC3H7B ZFP41 ZNF446 ZNF865

Column: msphere.00110-25-s0007.pdf-98-MAP3K6
Genes (68): ADCK5 ADRM1 AGTRAP AKT1 ARHGEF1 B4GALT2 BRF1 BRMS1 CALM3 CAPN5 CLCN7 CLPP CLPTM1 COL9A2 CSK DDX49 DDX54 DECR2 DHX37 ELK1 FAM124A FAM53B FBXL18 FBXO27 GFER GPS1 GRINA GRWD1 HSF1 HTR1D JMJD4 KATNB1 KHK LRRC45 LYPLA2 MARK4 MBOAT7 MICOS13 MLST8 MYLK3 NCS1 NECAB3 NUCB1 OGFR OLFML3 PEX10 PLA2G15 PLCB3 PLCD1 PLOD3 PPP1CA PPP1R13L PPP1R9B PRKACA PSKH1 R3HDM4 RECQL4 RFLNB RIPOR1 RUVBL2 SH3GL1 SLC25A22 SYDE1 TST UNC93B1 WIZ WTIP ZNF628

Column: msphere.00110-25-s0007.pdf-99-NUMBL
Genes (69): ACD ACTG2 ALDH3B1 ARF5 ARSI B4GAT1 BAG6 BAIAP2 BIN1 CAPN1 CASZ1 CBX8 CHTF18 CLN3 CNP COPE CTNNBIP1 CYB5R3 DEPP1 DGKQ ECSIT FADS3 FAM3A FNDC4 GRAMD1A GRN GSDMD HOMER3 HOXC10 HSPA6 LLGL1 MAF1 MAPT MDK MMP24OS MPG MRPL38 MYPOP NR1H2 PACSIN3 PGAM5 PGLS PIMREG PIN1 PLEKHM2 PRKAR1B PTPA RARG RHOB RHOBTB2 SERTAD1 SERTAD3 SEZ6L2 SHKBP1 SLC19A1 SLC2A6 SMO SYNGR3 TBKBP1 TMEM161A TOR2A VARS1 VASH1 VEGFB WDR81 YIPF2 ZNF48 ZNF574 ZNHIT2

Column: msphere.00110-25-s0007.pdf-100-THAP7
Genes (69): ABHD17A ABI3 ADA ALKBH4 ASPSCR1 ATN1 BOLA1 CACTIN CAND2 CAPN15 CD151 CFAP410 CLTB COL6A1 CORO1B DISP2 EMC10 FASN FLNA FZR1 GASK1B GIT1 H2AC4 HACL2 HPS6 HSPA1B HSPA2 IGFLR1 KMT5C KRT8 KRT80 LENG9 LY6E MARCKSL1 MIEF2 MRPS12 NAB2 NCAPH2 NDUFS7 NOC2L NUDT22 PALM3 PHLDB3 PIAS4 PKN3 POLD1 PTGES2 RAB40C RIN1 SF3A2 SGTA SIPA1 SIVA1 SLC7A5 SMAD6 SOX12 SPATC1L SUN2 THAP8 TK1 TMEM115 TRIP6 TRMT2A TSEN34 UBE2M USP5 ZNF362 ZNF428 ZNF598

Column: msphere.00110-25-s0007.pdf-101-MAP7D1
Genes (66): ARL4D ARSA BCORL1 BMP8A CC2D1A CCDC86 CDIPT CELSR2 COL1A2 COL5A1 CRAT CTDSP1 CUEDC2 DDR1 DGKZ DMPK EMD ESRRA FLOT2 FLYWCH1 FOXP4 FSTL3 GPR162 H2AC16 H4C11 H4C12 HSPA1A JUNB KLC2 LFNG LIMK1 LRRC15 LTBP4 MGRN1 NCOR2 NDUFS8 NLGN2 NUDT14 PCBP4 PCOLCE PGAP6 PIK3R2 PKD1 PLTP PRAG1 RAB3D RASD2 RITA1 ROGDI SDSL SLC10A3 SLC25A39 SPINDOC SSNA1 ST3GAL2 ST6GALNAC4 TCF7L1 TLE5 TMEM184B TMEM54 TUBB4B UBALD1 UNC119 VASP ZNF581 ZNF668

Column: msphere.00110-25-s0007.pdf-102-MARCHF2
Genes (68): ADAM15 ADAMTSL4 ADAT3 AGRN ALKBH7 BAHD1 BCL9L CAMK2N2 CCDC85C CDC34 CHMP1A COL3A1 COL6A2 CPLANE2 DAGLA DCHS1 DDAH2 DGCR2 ENTREP3 FAAP100 FAM78A FDX2 GRK2 GYS1 H3C1 HDAC11 HDGFL2 HMG20B HSD3B7 JUND LRP5 MFSD12 MIIP MKNK2 NOP53 NOSIP NPRL3 ORAI2 PAFAH1B3 PITPNM1 PLK1 PLXNB2 POLRMT PPP1R12C PPP1R37 PTOV1 RAI1 REXO1 RFX1 RHOT2 RNF126 SALL2 SBNO2 SCAP SCO2 SLC27A4 SLC46A1 SOCS3 TGFB1 THRA TRIM28 TWF2 UBXN6 VPS51 VSIR ZNF205 ZNF512B ZNF580

Column: msphere.00110-25-s0007.pdf-103-SNPH
Genes (65): ADGRL1 AP2A1 ARMC5 ATAD3A ATG2A ATP13A2 BICRA C1QTNF6 C1orf159 CCDC24 CDIP1 CHPF CTSD DAB2IP DNLZ EEIG1 FAM234A FASTK GAL3ST4 H3C8 HCFC1R1 HEXIM2 HID1 INPP5J IRAK1 LZTS3 MCRIP2 METTL26 MICALL1 MLLT1 NAA80 NDRG4 NDUFB7 NINJ1 NPEPL1 OBSL1 OTX1 PFKL PLIN3 PNPLA6 PPP6R1 RABL6 REEP4 REPIN1 RIMBP3 SELENON SEPTIN9 SHARPIN SLC25A1 SLC27A1 SLC2A8 SLC43A2 SPHK2 SPSB3 STK11 SYNPO TEAD3 TGFB1I1 TMEM129 TMEM141 TMEM250 TONSL UBE2S YIF1B ZNF213

Column: msphere.00110-25-s0007.pdf-104-KCTD17
Genes (70): APRT ARL2 ATP6V0C BCR BOP1 BTBD2 CBX4 CCDC106 CCDC22 CLEC11A CLSTN2 CLUH CXXC5 DBP ENDOG EPS8L2 EVI5L FAM89B FBXW5 FKBP8 FURIN GRK6 H2AX H3C7 HSPB1 INTS1 ITPKA KLHL26 LMNB2 LOC102723996 LOC112694756 LRCH4 LRFN3 MAGEA3 MAZ MED16 METRNL MPST MRPL4 MYL9 NACC1 NECTIN2 NELFB NFIC NTHL1 OSR2 PAXX PDLIM2 PIM3 PKN1 PLD3 PRRC2A PYCR3 RAD23A REX1BD RRAS SH3BP1 SLC16A3 SLC75A1 SLX1A STUB1 TIPE1 TOMM40 TRMT61A TSR3 TSSC4 TUBB2B WFS1 ZC3H3 ZNF768

Column: msphere.00110-25-s0007.pdf-105-REEP6
Genes (69): AGPAT2 AKT1S1 ARVCF ATG4D BAK1 BCAM CACFD1 CDT1 DOHH DPF1 EGFL7 ERF FLNC GATA2 GLIS2 GNB2 GPR137 H1-4 H2AC13 H2AC14 H3C14 H3C15 HCFC1 HGH1 HSPG2 IGSF8 ISOC2 LMOD1 LRWD1 MAP3K11 MIF MPND MPP2 MRPL12 MRPL41 MUC1 MVB12A MXD4 NACC2 NECTIN1 NHERF2 NOC4L NUBP2 NUDT16L1 PAK4 PIDD1 PLEKHG4 POLR2E PPP1R16A RIMBP3B RNH1 SAC3D1 SBF1 SIX5 SLC25A10 SLC30A3 SLX1B SRM TAX1BP3 TBL3 TCF3 TIGD5 TMEM134 TMUB1 TRIM47 TSPAN9 TUBB2A ZBTB7B ZNF385A

Column: msphere.00110-25-s0007.pdf-106-NEURL1B
Genes (68): ABCD1 ARHGDIA ATF5 AURKAIP1 BCAR1 CBX6 CDR2L CENPB CEP170B CERS1 CIC CNN2 CORO7 DVL1 EVA1B FAM174C FBRSL1 FBXL19 FDXR FZD2 GAS2L1 GCHFR GNA11 GPSM1 HSPBP1 IMPDH1 KHSRP KREMEN1 LIMS2 LMNA LZTS2 MAP2K2 MMP11 MOSPD3 MTSS2 NAT14 NCKAP5L NFIX NOTCH1 NPTXR OLFML2A PAQR4 PIGQ PIP5K1C PITX1 PTMS PTRH1 RABAC1 RBM38 RBM42 RFNG RNPEPL1 RPUSD1 SEMA6B SLC33A2 SLC4A2 SLC52A2 SLC6A8 SPATA2L TEDC1 TELO2 THEM6 TMEM201 TNRC18 TSPAN17 TTLL12 TUBB3 UNC13D

Column: msphere.00110-25-s0007.pdf-107-PKP3
Genes (60): ADGRA2 ADGRB2 ADISSP AHDC1 APBB1 APOE CASTOR2 CCDC85B CD320 CDH3 CHMP6 COL1A1 CPTP EEF1A2 FUZ GALK1 GAMT GPC1 H1-10 HS6ST1 ID1 ID3 IER5L IRF2BP1 ITGB4 KLF16 KRT17 LMF2 LOC728392 LRFN4 MCRIP1 PLCD3 PLPPR2 PPDPF PRR12 PRXL2B PTCD1 QPRT RASSF7 RPS6KA4 RXRA SCAF1 SCAMP4 SCAND1 SCARF2 SCRIB SLC2A4RG SNTA1 TENT5B TNS1 TP53I13 TRIM29 TSC22D4 TSPO TTYH3 VASN ZBTB42 ZDHHC12 ZNF219 ZNF358
